Source: Rummagene, which extracts columns of genes from supplementary tables. Genes are given as human symbols even where the study used another organism, and not in the table's order.

Genes (6): ACKR2 CENPX DIO2 DIO3 MAB21L3 UBA7
Column: rsob-6-150275.nxml--analogue
Caption: for the production of modified derivatives and oligosaccharides. Different chemically modified heparin derivatives D1–9 (**table 1**)  Nomenclature and structures of chemically modified heparin structures. I stands for iduronate, and A stands for the amino sugar glucosamine. aNumbers refer to the ring position of carbon atoms. The average number of sulfate groups per disaccharide is also indicatedD1 (heparin)D2D3D4D5D6D7D8D9

Paper: PMC4821243
